Paper: PMC3176194
Source: Rummagene, which extracts columns of genes from supplementary tables. Genes are given as human symbols even where the study used another organism, and not in the table's order.

Column: 1471-2156-12-72.nxml--Marker_Namea
Caption: male and female pedigrees at each locus are presented in Tables 1, 2 and **3**  Set 3 markers: reference gene, chromosome location and primer sequencesLFNGRAMP3ASB7SNEDTNIP2AQP8BCL3CDH12FAIMARHGEF7USF1TBX20KDELR2FIAMQPRTCCKBRIGF2RSLAIN1NOL14NUDCD2PTCHD1FCRL4TCERG1LKDSRTSHRKIAA1012EIF4G2
Genes (26): HPX, DLL1, EEF2K, GABBR2, ASB7, CDH12, TNFRSF11A, TSHR, ADCY1, TENM2, SFTPA1, ZNF143, TCERG1L, NRXN3, IGF2R, TBX4, CASZ1, NOP14, MYCBP2, FAM193A, DNAH12, MAB21L4, CLDN18, COL4A2, CACNG3, PTCHD1

Column: 1471-2156-12-72.nxml--Reference_Gene
Genes (25): ASB7, TNIP2, PTCHD1, RAMP3, QPRT, NOP14, KDELR2, KDSR, AQP8, TRAPPC8, TCERG1L, CCKBR, FCRL4, CDH12, ARHGEF7, NUDCD2, TBX20, LFNG, BCL3, SLAIN1, FAIM, TSHR, EIF4G2, IGF2R, USF1
